Paper: PMC11613730
Gene lists read by software from the paper's tables and supplementary files (Rummagene). Names were converted to human gene symbols, whatever the organism studied; row order is not kept.

Column: 12870_2024_Article_5256.nxml-Table_1-Number
Genes (6): CLIC1, GPANK1, C6orf47, BAG6, PRB3, MSH5
